Paper: PMC7757044
Gene lists read by software from the paper's tables and supplementary files (Rummagene). Names were converted to human gene symbols, whatever the organism studied; row order is not kept.

Column: ijbsv17p0134.nxml--Dysregulation
Caption: Table **3**  Effects of autophagy-related miRNAs on cancer chemotherapyN.D.Beclin 1STMN1, RAB5A, ATG4D, mTORATG12AKAP1ATG14ATG5ATG7RAB27ALAMP3FIP200CHOPHMGB1ATG2BFOXO3aSmad4PTENBTG1ULK1STMN1, RAB5A, ATG4DGABARAPL1LAMP2downregulatedAKT1STMN1mTORRictorBcl-2
Genes (18): ATG2B, BTG1, ATG5, LAMP2, ATG14, HMGB1, RB1CC1, STMN1, ATG7, PTEN, AKAP1, DDIT3, GABARAPL1, BCL2, RAB27A, AKT1, ULK1, ATG12

Column: ijbsv17p0134.nxml--Dysregulated
Genes (8): UBQLN1, HMGB1, ATG5, STMN1, PTEN, DUSP10, ATG12, NDRG2
